Paper: PMC4724330
Source: Rummagene, which extracts columns of genes from supplementary tables. Genes are given as human symbols even where the study used another organism, and not in the table's order.

Column: AJH-91-243-s002.docx-0-Supplementary_Table_1_Dyskeratosis_Congenita-Associated_Genes
Caption: Supporting Tables 1–3  Click here for additional data file
Genes (11): USB1 PARN NHP2 WRAP53 RTEL1 ACD NOP10 DKC1 TINF2 CTC1 TERT

Column: AJH-91-243-s002.docx-1-Supplementary_Table_2_Variants_in_Dyskeratosis_Congenita-Associated_Genes_1
Caption: Supporting Tables 1–3  Click here for additional data file
Genes (6): TERT USB1 WRAP53 ACD RTEL1 CTC1
